Paper: PMC9492672 (part 4 of 35)
Gene lists read by software from the paper's tables and supplementary files (Rummagene). Names were converted to human gene symbols, whatever the organism studied; row order is not kept.

Column: 41467_2022_33140_MOESM5_ESM.xlsx-322320_3_data_set_6842449_rh6lh-MIC_PG_m3
Caption: segregation, we identified pathways that are differentially weighted in each microglia subtype using gene module**2**  Supplementary Data 2
Genes (907): ABCA3, ABCB4, ABCC5, ABCD1, ABCD4, ABHD12, ABHD17C, ABI2, ABI3, ABI3BP, ABL1, ABR, ABTB2, ACER2, ACLY, ACOX1, ACSF2, ACTA2, ACVRL1, ACY3, ADA, ADAM10, ADAM33, ADAMTS10, ADAMTS12, ADAMTS14, ADGRD1, ADI1, ADIPOR1, ADRA1B, ADRA2C, ADRB2, AFG2B, AGAP1, AGBL3, AGO2, AHSG, AKAP10, AKAP8, AKAP8L, AKIRIN1, AKR1A1, AKT1, ALG12, ALK, ANGEL1, ANGPTL4, ANKRD11, ANKRD27, ANKRD55, ANKS3, ANO8, ANXA5, AP1B1, APLF, AR, ARAP1, ARCN1, ARG2, ARGLU1, ARHGAP27, ARHGAP28, ARHGAP32, ARHGAP39, ARHGAP9, ARHGEF10L, ARHGEF2, ARHGEF40, ARL8A, ARRB1, ASAH1, ASAP2, ASCC2, ASF1A, ASH1L, ASTN2, ASXL1, ATG5, ATP10B, ATP11A, ATP6V0A1, ATP6V1E1, ATXN2, ATXN7L1, AVP, B3GNT7, B4GALT1, BAG3, BCL2L1, BCL2L11, BCR, BDH2, BFAR, BICD2, BID, BIN2, BLM, BMPR2, BNC1, BOC, BPIFA3, BRAP, BRAT1, BRD1, BUD23, C11orf65, C12orf57, C18orf63, C19orf12, C1D, C5AR1, C5orf15, C5orf58, C9, CABLES1, CABYR, CACNA1A, CACUL1, CAGE1, CALB2, CALCB, CAMK1D, CAMK2G, CAMKK2, CAMTA2, CAPN3, CAPZA1, CAPZB, CARM1, CASK, CASTOR2, CBL, CBR3, CCDC146, CCDC200, CCDC32, CCDC34, CCDC93, CCM2, CCNB2, CCNC, CCNI2, CCNT2, CCSAP, CD244, CD276, CD48, CD53, CD5L, CD80, CD83, CDC42BPB, CDC42SE2, CDYL2, CECR2, CEP250, CEP89, CERK, CERS5, CERS6, CFAP69, CHD9, CHGB, CHL1, CHRNB3, CHRNB4, CLEC16A, CLEC7A, CLIP1, CLMN, CLNK, CLXN, CMC2, CMIP, CMTM7, CNIH3, CNIH4, CNPY3, CNTNAP5, COL11A1, COPA, COQ8B, COQ9, CP, CPB2, CPNE2, CPSF3, CRK, CRY1, CSNK1D, CTC1, CTCF, CUX1, CUX2, CXCL16, CYFIP1, CYGB, CYP26B1, CYP2R1, CYP3A4, CYRIA, CYSLTR1, CYTH4, DACT3, DAGLB, DARS2, DCAF12, DCLK2, DCTN4, DDX31, DDX46, DENND1C, DENND2D, DENND3, DGKE, DGKZ, DHX34, DHX57, DIP2C, DISC1, DLGAP4, DNAAF9, DNAJB12, DNAJC17, DNAJC2, DNAJC3, DNM1L, DNM2, DNMT3A, DOK6, DOP1B, DTNA, DTX2, DUOX1, DUSP16, ECHDC3, EEF2K, EFR3B, EHD4, EHMT1, EIF2AK4, ELAVL3, ELL2, EMID1, EML4, ENG, ENGASE, ENO4, EPHA6, EPS15L1, EPS8, ERI3, ERO1B, ESAM, ETF1, ETV5, EVL, EXT2, EYS, EZH1, FAM149A, FAM161A, FAM193A, FAM222B, FAM3B, FAM53B, FAM89A, FANCB, FARP1, FAXDC2, FBN2, FBXO31, FBXW8, FCHO1, FCRL1, FERMT3, FES, FGD1, FGD5, FHAD1, FHIP2B, FILIP1L, FLT1, FLYWCH1, FMNL1, FMNL2, FMNL3, FN3KRP, FNBP4, FOXK1, FOXK2, FOXN3, FOXP4, FRAS1, FRMD4B, FRMPD2, FRMPD4, FSCN1, FYTTD1, GARRE1, GAS7, GATAD2B, GGA2, GID4, GLCE, GLIPR1L2, GLRA2, GLS2, GLT8D2, GLYR1, GNA12, GNB1, GNB5, GNE, GNPDA1, GNPTG, GOLGA2, GON4L, GPATCH8, GPNMB, GRAMD1A, GRB2, GRM3, GSE1, GTF2I, GUCA1B, GUCY2C, GXYLT1, H2AC6, H2BC18, HAUS1, HAVCR2, HCRTR2, HDAC5, HDGFL3, HEXD, HHEX, HHIPL1, HIPK2, HIVEP3, HLTF, HM13, HNRNPUL1, HPCAL1, HPS4, HS6ST1, HSD17B11, HSPA12B, HSPG2, HVCN1, HYDIN, HYKK, IFI30, IFNGR2, IL10RA, IL17RA, IL20RA, IL2RA, IL4R, IL6R, ILF3, ILK, INPP4B, INPP5D, INSC, INTS10, INTS4, INTS9, IQCK, IRAK2, IRF2, ITFG2, ITGA11, ITGAX, ITIH2, ITPA, ITPKB, IVD, JAZF1, JPT2, JUP, KALRN, KANK2, KANSL1L, KAT2A, KAT5, KATNIP, KCNH3, KCNH7, KCNMB1, KCNN3, KCTD13, KCTD7, KDELR3, KDM2B, KHDRBS1, KIAA0930, KIF21B, KIF26B, KIF3C, KIRREL1, KLF12, KLHDC2, KLHL4, KPNA6, KRAS, KRT20, KSR1, KYNU, L3MBTL1, L3MBTL4, LACTB, LASP1, LCP1, LDLRAP1, LEP, LEPROT, LEPROTL1, LIX1L, LOXL3, LPGAT1, LPP, LRP1, LRRC4, LRRC8D, LRSAM1, LSM14B, LST1, LY86, LY9, LYN, MAD1L1, MAFK, MAGEF1, MAGI3, MAN2A2, MAP3K5, MAPK1, MARK1, MARK2, MAST3, MATK, MATN2, MBD3, MCM3AP, MCM9, MCMDC2, MCOLN1, MCTP1, ME2, MED15, MEGF8, MEIS2, METTL16, METTL21A, MFNG, MFSD6, MIB2, MICAL1, MIGA1, MKNK2, MKRN1, MLLT6, MLXIP, MLXIPL, MMP14, MMP20, MOB1B, MPRIP, MRC2, MROH1, MRTFB, MSR1, MTCL2, MTMR4, MVP, MYCBPAP, MYLK, MYO18A, MYO1E, MYO1F, MYO9B, MYOF, MYOM2, NAA20, NAAA, NAALAD2, NABP1, NAE1, NAGA, NAPB, NAV1, NAV2, NCKAP5, NCKAP5L, NCOA3, NCOR2, NECAP2, NEK6, NEK8, NELFB, NFAT5, NFATC2, NFE2L3, NFIC, NFKBIZ, NIBAN1, NINJ2, NLGN3, NLRP3, NNAT, NOL4L, NOP14, NOTCH1, NPFFR1, NPTN, NQO2, NRP2, NSD1, NTRK3, NUDT13, NUFIP2, NUP88, NVL, NXN, OFD1, OLR1, OPRM1, ORAI1, OSGEP, OTULINL, P2RX1, P2RX4, PACS2, PAFAH1B1, PAH, PALB2, PALD1, PANX3, PAPPA, PARD3, PARP15, PARP16, PARP4, PARP9, PATJ, PAX8, PBXIP1, PCSK2, PDIA3, PDPK1, PDZRN3, PEX7, PGPEP1, PGS1, PHC2, PHF20, PHKG2, PI4KA, PIEZO2, PIGB, PIGZ, PIK3AP1, PIK3CD, PIK3R5, PIN1, PIP, PIP5K1A, PLA2G15, PLCD1, PLCG2, PLD2, PLD4, PLEKHA2, PLEKHA8, PLEKHM2, PLEKHO1, PLPP4, PLXDC1, PMCH, PML, PNN, POLG2, PPA1, PPARA, PPARGC1B, PPCDC, PPFIA3, PPFIA4, PPIL4, PPL, PPME1, PPP1R13B, PPP1R16B, PPP1R37, PPP1R3E, PPP2R1B, PPP2R3A, PPP6R2, PPWD1, PRC1, PREX1, PRKAG3, PRKAR2A, PRKCA, PRKCE, PRKD1, PRKD2, PRKRIP1, PRP4K, PRPF40B, PRR14L, PRRC2B, PSAP, PSIP1, PTCH1, PTGES3, PTK2B, PTPN1, PTPN9, PUM3, PXDC1, PYHIN1, R3HDM2, RAB1A, RAB33B, RAB7A, RABL6, RAC1, RALYL, RANBP9, RAP1GAP2, RAPGEF1, RAPH1, RASA1, RASAL3, RASGRP3, RASGRP4, RB1, RBM23, RBM34, RBP7, RCOR1, RCSD1, RGS1, RGS10, RHBDF2, RIGI, RILPL1, RILPL2, RIN2, RIPK4, RMDN1, RMDN3, RNF121, RNF19B, RNF213, RNF4, RPS6KA1, RPTOR, RRAS, RRBP1, RSRC2, RSRP1, RUSC2, RXFP2, SACK1B, SAMD4A, SAMD4B, SANBR, SAP30BP, SARM1, SASH3, SAT1, SCLY, SCUBE3, SEC13, SELENOO, SELENOT, SELPLG, SFI1, SFT2D1, SFTPC, SFXN4, SGCG, SH3BP1, SH3RF3, SH3TC1, SHLD1, SHOC1, SIGLEC1, SIK2, SIN3B, SIPA1, SIPA1L3, SIRPA, SIRT3, SLAMF7, SLC15A3, SLC16A7, SLC1A4, SLC22A23, SLC23A3, SLC25A16, SLC25A33, SLC25A44, SLC26A11, SLC35A1, SLC37A2, SLC38A7, SLC43A2, SLC45A4, SLC5A2, SLC6A6, SLC9A8, SLC9B1, SLCO2B1, SLFN5, SLIRP, SMAD3, SMAD6, SMARCC1, SMARCC2, SMG5, SMIM8, SMYD4, SNAPC5, SNRNP70, SNTG1, SNTG2, SNX10, SNX32, SPACA6, SPEN, SPI1, SPRED2, SPRTN, SPTAN1, SQSTM1, SRC, SRRM2, SRSF5, SSBP4, SSH1, STAB1, STARD13, STARD3, STAT5A, STK32C, STK35, STK38L, STN1, STOX1, STRADA, STX12, STX2, STXBP2, SUGCT, SULT1C2, SUPT6H, SURF4, SUSD3, SUV39H2, SYNE3, SYT17, SYT6, SYTL1, SZRD1, TAF6L, TAGAP, TBC1D2, TBCD, TBK1, TCN2, TCTN1, TECPR2, TEP1, TET3, TFAP2C, TFEB, TG, TGFB1, TGFB2, TGS1, THEM4, THRAP3, TIMP2, TJAP1, TLN1, TMCO4, TMED8, TMEM184C, TMEM240, TMLHE, TMPRSS9, TNFSF10, TNFSF12, TNFSF13, TNPO2, TNRC18, TNS3, TOM1L2, TOP6BL, TP53BP1, TP53BP2, TP53I11, TPCN1, TRAF2, TRAF3, TRAF3IP3, TRANK1, TRAPPC9, TRERF1, TRIM27, TRIM4, TRIM44, TRIOBP, TRIP10, TRIP4, TRNAU1AP, TRPC5, TSC22D3, TSC22D4, TSEN54, TSPAN9, TSR1, TTC17, TTC5, TTC7B, TTLL1, TTYH3, TWF2, TXNIP, UBAP1, UBE2D2, UBE2E2, UBE2J1, UBE2Q2, UBE2R2, UBN1, UCK2, ULK2, UMPS, UNC93B1, UPF2, UPK1B, UQCC5, USP10, USP28, USP4, USP42, UST, UTP3, VASH1, VAV1, VAV2, VDAC2, VGLL4, VIPAS39, VPREB1, VPS13A, VPS35L, VPS4B, VPS53, VPS9D1, VWCE, WASF2, WBP1L, WBP2NL, WDFY4, WDR20, WDR49, WDR5, WDR81, WFS1, WHRN, WSB1, WSCD1, WTAP, WWP2, XRCC6, YARS1, YPEL1, YPEL2, YWHAH, ZBTB24, ZBTB46, ZC3H12C, ZC3H3, ZC3HAV1L, ZCCHC14, ZDHHC5, ZDHHC8, ZHX3, ZKSCAN5, ZMIZ1, ZNF175, ZNF273, ZNF385B, ZNF585B, ZNF652, ZNF653, ZNF667, ZRANB2, ZSCAN30, ZSWIM4, ZZEF1

Column: 41467_2022_33140_MOESM5_ESM.xlsx-322320_3_data_set_6842449_rh6lh-MIC_PG_m4
Caption: segregation, we identified pathways that are differentially weighted in each microglia subtype using gene module**2**  Supplementary Data 2
Genes (730): A2M, AASS, ABAT, ABCA8, ABCB11, ABCC9, ABCG1, ACP2, ACSL1, ACSL4, ACSS1, ACVR1B, ADAM12, ADAM28, ADAMTS2, ADAMTSL2, ADAP1, ADGRG1, AEBP2, AFDN, AFF1, AFF4, AGO4, AIF1L, AIG1, AKAP13, AKT3, ALDH1L1, ALOX12, ALOX5AP, ALS2, AMDHD1, AMOT, ANKS1A, AP1S2, APBA1, APBB1IP, APH1B, APP, APPL2, ARAP3, ARFGEF3, ARHGAP12, ARHGAP17, ARHGAP18, ARHGAP21, ARHGAP22, ARHGAP24, ARHGAP25, ARHGAP35, ARHGAP6, ARHGEF11, ARHGEF6, ARID1A, ARID5B, ARL8B, ARRB2, ASAP1, ASB7, ASTN1, ATE1, ATG4C, ATG7, ATP10D, ATP11C, ATP2C1, ATRX, B3GLCT, B4GALNT3, BABAM2, BACE2, BATF3, BAZ1B, BCAR3, BCAT1, BCKDHB, BCL2, BICC1, BLNK, BLTP3A, BMP1, BMP2K, BNC2, BPTF, BTK, BTNL2, C20orf96, C3orf70, C5, CA5B, CADM1, CAMSAP2, CAMTA1, CAP1, CARF, CASP10, CATSPER3, CBX7, CCDC50, CCDC6, CCDC69, CCDC80, CCNB1IP1, CCNG2, CCPG1, CD164L2, CD2AP, CD84, CDC14A, CDH10, CDH6, CDHR3, CDNF, CDR2, CDYL, CEP112, CFDP1, CGAS, CHADL, CHD7, CHDH, CHFR, CHI3L1, CHIC1, CHM, CHST11, CHST15, CHSY1, CKLF, CLEC5A, CLYBL, CNKSR3, COLEC12, COTL1, CPEB3, CPEB4, CRAMP1, CREB3L2, CREBL2, CSF1R, CTNNA1, CTNND1, CTTNBP2, CYBRD1, CYP19A1, CYP20A1, CYP27A1, CYRIB, CYTH3, DAAM1, DAPK1, DCAF6, DCBLD1, DCC, DDX17, DDX6, DENND11, DEPTOR, DGCR8, DGKI, DHRS9, DHTKD1, DICER1, DIP2A, DIP2B, DLG1, DNAH10, DOCK10, DOCK4, DST, DTNBP1, DYRK2, ECHDC2, EEFSEC, EFHD1, EIF4G3, ELAPOR1, ELF2, ELMO1, ELP1, ELP3, ENOSF1, ENOX1, ENTPD1, EPB41, EPB41L1, EPB41L2, EPS15, ERC1, EXT1, EXTL3, F2RL1, F8, FAM114A1, FAM117B, FAM135A, FAM135B, FAM168A, FAM193B, FASN, FBH1, FBXO28, FCHSD2, FDFT1, FER, FFAR4, FGD4, FH, FHIT, FIBCD1, FKBP15, FKBP6, FLT3, FMN1, FNDC3A, FNDC3B, FNIP1, FOXJ3, FRMD3, FRMD4A, FSTL1, FUT8, FYN, GAB2, GAB3, GABRR2, GALK2, GALNT1, GALR1, GAPVD1, GASK1A, GC, GCC2, GCLC, GDNF, GIT2, GLDN, GLG1, GNA13, GNAQ, GNB4, GOLM2, GPC6, GPCPD1, GPR137B, GPR157, GRAMD2B, GRID2IP, GRIK5, GRK3, GSTK1, GTF3C3, HDAC4, HDAC9, HDIP1, HDX, HEATR5B, HERC2, HIC2, HK2, HMGN3, HPS3, HS3ST4, HSPA4L, HYCC1, IDH3A, IFNGR1, IFRD1, IFT140, IFT54, IGF1, IGF2R, IKBKE, IKZF1, IL13RA1, IL17RB, IL18, IL20RB, IL21R, IL6ST, INCENP, INPP5B, INTS6, INTS6L, INTU, INVS, IPCEF1, IRF8, ITCH, ITGA5, ITGAV, ITGB5, ITIH4, ITPK1, ITPR1, JADE2, JAM2, JDP2, JMY, KAT7, KCNAB2, KCNIP1, KCNJ2, KCNK13, KCNMA1, KCNN2, KCNQ1, KCNQ3, KCNT2, KDM3B, KDSR, KIAA0232, KIAA0408, KIAA1671, KIF16B, KLF6, KLHDC1, KLHDC4, KLHL7, KMT5B, KMT5C, KPNA1, LAMC1, LAMC3, LCP2, LDLRAD3, LDLRAD4, LEMD3, LGR4, LHFPL2, LIMCH1, LMBR1, LONRF3, LPIN2, LRCH1, LRMDA, LRP11, LRP6, LRRK1, LSM14A, LSP1, MACC1, MACF1, MAF, MAML2, MAN1C1, MANBA, MAP2K1, MAP3K14, MAP3K8, MAP4K3, MAP4K4, MAPKAPK2, MAPRE2, MAST4, MB21D2, MBOAT1, MBTD1, MCF2L2, MCM3, MED12L, MED13, MEF2A, MEF2C, MERTK, MFSD11, MGAT5, MICAL3, MINK1, MKNK1, MOSPD2, MRPS6, MSANTD2, MSH4, MSL1, MSN, MTCL1, MTERF1, MTMR10, MTMR12, MTMR2, MYLK3, MYOZ2, NAPEPLD, NBEAL1, NBL1, NBR1, NCAM1, NCEH1, NCK1, NCK2, NDEL1, NECTIN3, NEDD4L, NEDD9, NF1, NFIA, NHS, NHSL1, NINL, NIPAL1, NLRC3, NLRP1, NOS1AP, NPC1, NPL, NR2C1, NRBP2, NREP, NSMCE2, NT5DC3, NUB1, NUDT3, NUDT9, OGFRL1, OPHN1, ORC3, OSBPL1A, OSCAR, OTUD5, OVCH1, OXR1, P2RX7, P4HA1, P4HA3, PACS1, PACSIN2, PADI2, PALS1, PAM, PANK2, PAPPA2, PARP14, PBX3, PCDHGA4, PCSK5, PCSK6, PDCD1LG2, PDE3A, PDE4B, PEAK1, PEBP4, PELI1, PEPD, PHF20L1, PHF6, PHIP, PHLPP1, PHTF2, PIK3CB, PIWIL2, PKIA, PKN1, PLA2G12A, PLA2G4A, PLA2G7, PLAAT1, PLAAT2, PLB1, PLCB2, PLCB4, PLCL1, PLCL2, PLEK, PLPP1, PLXNA1, PLXNC1, PMEPA1, PNISR, PNPLA7, POLB, PPARD, PPFIA1, PPFIBP2, PPP1R21, PPP2R5C, PRDM1, PRDM11, PRKAG2, PRKCB, PRKD3, PRKX, PRPSAP2, PRTFDC1, PRUNE2, PTGS1, PTPRG, PTPRM, PXYLP1, PYROXD1, QKI, QSOX1, QSOX2, RAB10, RAB11FIP1, RAB12, RAB28, RADIL, RAF1, RAP1GDS1, RAPGEF4, RASA2, RASAL2, RASGEF1C, RBL2, RBM19, RBM47, RBPJ, RDX, RECK, REDIC1, RERE, RGL3, RGMB, RGS12, RHEB, RHOBTB1, RHOBTB2, RIC1, RIMKLB, RNF13, RNF130, RNF144B, RNF145, RNF150, RNF19A, RNF38, RNLS, RPS6KA3, RPS6KC1, RSPH3, RSPO2, RUFY3, RYBP, RYR1, SALL1, SAMD12, SAMD5, SAMSN1, SASH1, SCAI, SCARB2, SCMH1, SDR42E2, SEC14L1, SEC22A, SEC31A, SEMA4D, SEMA4F, SESN3, SETBP1, SFMBT2, SGPP1, SH3BP4, SH3BP5, SH3KBP1, SHISAL2A, SIN3A, SIPA1L1, SKI, SKIL, SLC11A1, SLC12A9, SLC15A1, SLC15A4, SLC1A1, SLC1A3, SLC25A17, SLC25A29, SLC25A31, SLC26A4, SLC2A13, SLC2A5, SLC38A9, SLC39A11, SLC7A1, SLC7A7, SLC8A1, SLC9A9, SLFN11, SLK, SMAD1, SMAD7, SMARCD3, SNAP23, SNTB1, SNX18, SNX25, SNX27, SNX29, SOAT1, SORL1, SPAG9, SPATS2, SPECC1, SPMAP2L, SPRED1, SREBF2, SRGAP3, ST20-MTHFS, ST3GAL6, ST6GAL1, ST6GALNAC3, STAMBPL1, STARD9, STIM2, STK3, STON2, STX6, STX7, STXBP6, SULF2, SUSD4, SUSD6, SWAP70, TAB2, TACC1, TAF1B, TAL1, TANC1, TANC2, TARS3, TATDN3, TBC1D12, TBC1D14, TBC1D16, TBC1D22B, TBC1D30, TBC1D4, TBC1D8, TBC1D9, TBXAS1, TDRD5, TDRD7, TEC, TFB1M, TFCP2, TFEC, TGFBR1, TGFBR2, THADA, THBS2, THOC1, THUMPD2, TIGAR, TIPE3, TLE3, TLR2, TLR4, TLR7, TM6SF1, TMC7, TMCC3, TMEM106C, TMEM117, TMEM135, TMEM14A, TMEM164, TMEM178A, TMEM181, TMEM268, TMEM273, TMEM38B, TMEM87B, TMTC1, TNFRSF10A, TNFRSF10D, TNFSF8, TOR1AIP1, TRABD2A, TRAFD1, TRAK1, TRO, TSC22D1, TSC22D2, TSPAN14, TTBK2, TULP4, TUT4, TXNDC16, UBASH3B, UBE2L3, UBE4B, UBXN7, UGGT2, UGP2, UHMK1, UIMC1, USP24, USP46, USP9X, UTRN, VIPR1, VNN1, VPS8, WASHC5, WDFY2, WDR19, WDR35, WNK1, WSCD2, WWC1, WWOX, XIAP, XRN1, YAF2, YEATS4, ZBTB7C, ZC4H2, ZCCHC24, ZDHHC14, ZDHHC20, ZFAND6, ZFHX3, ZFP90, ZFYVE16, ZFYVE26, ZMYND8, ZNF140, ZNF148, ZNF569, ZNF609, ZNF618, ZNF624, ZNF681, ZNF692, ZNF821, ZNF827, ZRSR2, ZSWIM6

Column: 41467_2022_33140_MOESM5_ESM.xlsx-322320_3_data_set_6842449_rh6lh-MIC_PG_m5
Caption: segregation, we identified pathways that are differentially weighted in each microglia subtype using gene module**2**  Supplementary Data 2
Genes (643): AANAT, AATF, ABL2, ACAD10, ACBD3, ACIN1, ACOX2, ACTL6A, ACTN4, ACVR1, ADA2, ADCY9, AGBL2, AGK, AGO1, AGO3, AIDA, AIRIM, AK4, AKNA, AKT2, ALDH9A1, AMBRA1, ANAPC10, ANAPC16, ANKFY1, ANKRD13C, ANXA10, ANXA6, APOBEC3H, AQP1, ARL5A, ARL6IP5, ARMC10, ARRDC5, ASCC1, ASXL2, ATAD1, ATF2, ATG16L1, ATRN, ATXN2L, AVL9, AVPR2, BACH1, BBOF1, BCAP29, BCL2L13, BCL2L14, BDP1, BEX5, BHLHE41, BPHL, BPNT2, BTAF1, BTG2, C18orf54, C1QL1, C1QTNF2, C2, C2CD3, CABIN1, CALU, CAPG, CAPRIN1, CASP6, CATSPER2, CBFA2T2, CCNG1, CCNL1, CCNY, CCT4, CCT6A, CCT8, CD58, CDC5L, CDH7, CDK12, CDK13, CEBPE, CEP152, CEP162, CERS4, CHLSN, CHODL, CHTOP, CHUK, CIAO2A, CLCN6, CLEC11A, CLK1, CLPB, CMSS1, CNOT8, CNPY4, COG2, COG6, COL25A1, COMMD1, COPG2, COPS7B, CPXM2, CRCP, CRKL, CRNKL1, CRTAP, CRTC1, CRYZL1, CS, CSE1L, CSK, CTBP2, CTIF, CTPS1, CTSG, CUL9, CXXC5, CYP7B1, DAB1, DAPP1, DAZAP1, DCAF1, DCAF10, DCTD, DCTN5, DCUN1D2, DCUN1D4, DDX21, DDX39B, DEF6, DFFB, DHX15, DHX30, DHX36, DIS3L2, DNAJC18, DNAJC25, DNER, DNPEP, DOK1, DPM3, DPP8, DROSHA, DSCAML1, DUSP11, DYNC2I2, DYRK1A, E2F3, E2F5, EBPL, EDRF1, EFHD2, EIF4B, ELF1, ELK3, EMP3, EPHA10, EPHA2, EPRS1, ERAP2, ERCC4, ERCC8, ERMARD, ERMP1, ERP27, ERP44, ESCO1, EWSR1, EXOC1, EXOG, EXOSC4, EYA3, F2R, FABP4, FAF1, FAM114A2, FAM120A, FAM227B, FAM76A, FAM78A, FBP1, FBRS, FBXL13, FBXL5, FDX1, FGD2, FHIP1B, FHIP2A, FLACC1, FLVCR1, FOXN2, FUCA2, FURIN, FXR2, FXYD5, G3BP1, GABPB1, GADD45A, GALNT2, GAMT, GAS2L2, GATAD2A, GCN1, GDE1, GFM1, GGA3, GIPR, GK5, GNL2, GNL3L, GNS, GOLGA3, GPBP1L1, GPD1L, GPR155, GPR180, GRK4, GRK5, GSPT1, GTF2E2, GTF2F2, GTF3C1, GTPBP10, GTPBP8, HBQ1, HCLS1, HEATR6, HES1, HIBADH, HIF1A, HLA-DPA1, HLCS, HMGCLL1, HNRNPA3, HNRNPH3, HNRNPR, HOMER1, HSF1, HTT, IARS2, ICAM1, IGHMBP2, IKBIP, IKBKB, IL17F, IL2RG, IL4I1, ILKAP, ILRUN, INHBC, IQCH, IQSEC2, IRF1, IRF5, ITPR2, JAG1, KANSL3, KAT8, KCNN4, KCTD16, KCTD18, KDM1A, KDM5B, KDM5C, KHDC4, KLHDC10, KLHL18, KLHL22, KLHL36, KLRK1, KTN1, LARP1, LARP4, LARP4B, LAT2, LETM2, LHFPL6, LHX4, LIN7A, LMBRD1, LONRF1, LPIN3, LRCH3, LRCH4, LRIG2, LRP10, LRRC19, LRRC39, LRRC63, LSM12, LTAP1, MAMDC2, MAOA, MAP3K11, MAPK8, MAPKAP1, MAU2, MCPH1, MDN1, METAP1D, MFF, MFN1, MGLL, MICU2, MICU3, MINPP1, MIOS, MMP19, MMRN1, MNAT1, MPHOSPH9, MRPS23, MRPS35, MRRF, MSL2, MSL3, MTA3, MTCH2, MTHFD1L, MTMR1, MTMR14, MX2, MYBBP1A, MYOZ3, N4BP1, NAA15, NAA25, NAA50, NAT10, NCAN, NCOA5, NDUFAF7, NDUFS4, NECAB3, NEK9, NELFCD, NETO2, NEU4, NF2, NFE2, NIPA2, NLRC5, NMRAL1, NMRK1, NOC3L, NOD1, NOD2, NOL10, NOL7, NOP2, NOP58, NPSR1, NSMCE1, NSUN2, NUDCD1, NUP107, NUP153, NUP155, NUP188, NUP42, NUP50, ODC1, OGDH, ORC5, OTUD4, PAFAH2, PAK2, PARP12, PBRM1, PDCD7, PDCL2, PDIK1L, PDXDC1, PDZK1IP1, PER1, PER3, PEX1, PGAP1, PHACTR3, PHC3, PIEZO1, PIGL, PIP4P2, PLEKHO2, POLG, POLR3A, POLR3D, PPIB, PPIG, PPIP5K2, PPP1R18, PPP2CA, PPP2R3C, PPP5C, PRKRA, PRMT7, PROCR, PROX1, PRPF8, PRR12, PSD2, PSMD12, PSMD5, PTCD3, PTPA, PTPN6, PTTG1IP, PUF60, PUS7, PYGO1, PZP, RAB3GAP1, RAB43, RAB5A, RABGEF1, RAD51D, RAD54L2, RAD9B, RALB, RARB, RAVER2, RBKS, RBM14, RBM24, RBM28, RBM5, RBM6, RBMS2, RCBTB2, RCC1L, RCC2, RCL1, RDH11, RDM1, REEP3, RELB, REST, REV1, RFLNB, RNASEH1, RNF115, RNF135, RNF157, RNF207, RNF208, RPA1, RPAP2, RPL24, RPS6KB1, RSBN1L, RSU1, RTCA, RTKN, RUBCN, RUFY1, RUFY2, RUFY4, RWDD2B, SCAF4, SCAMP2, SCCPDH, SCFD1, SDAD1, SDHAF3, SDHB, SDR16C5, SDSL, SEC23B, SEC24A, SEC24B, SELENOI, SENP5, SERBP1, SERINC3, SETD1B, SETD3, SETD7, SF1, SF3A1, SF3A3, SGCD, SH3GLB1, SHANK3, SHPRH, SIMC1, SIRPD, SIRT1, SKIC3, SLC16A5, SLC20A1, SLC25A13, SLC25A26, SLC38A10, SLC43A3, SLC9A1, SMAD2, SMG1, SMURF2, SNAPC3, SNRPG, SNTN, SNX14, SOS1, SPATA16, SPG11, SPIN1, SPINT1, SPPL2A, SPPL3, SRD5A1, SRRM1, SRSF11, SRSF6, SSH3, ST3GAL3, ST7, STAMBP, STARD7, STAT3, STK24, STX16, STX5, STX8, STXBP3, SUPT7L, SUPV3L1, SURF2, SUZ12, SYF2, SYMPK, SYTL5, TANGO6, TASOR2, TBC1D9B, TBCA, TCERG1, TDP1, TET1, TFPI, TGFBRAP1, THAP6, TIA1, TLE1, TLR3, TLR8, TMEM115, TMEM184B, TMEM192, TMEM200A, TMEM201, TMEM209, TMEM260, TMEM62, TMEM68, TOPAZ1, TPCN2, TPD52L2, TPGS2, TPM3, TPP2, TRAM1, TRAPPC11, TRIM28, TRIM33, TRIM58, TRMT11, TRMT9B, TRPC4AP, TRPM7, TSC1, TSEN2, TSLIG3B, TSNARE1, TTC27, TTC31, TUBGCP5, TULP3, TXLNA, TXNDC11, TYW5, UBA2, UBALD1, UBAP2, UBE2E1, UBE2V2, UBQLN1, UBR4, UFSP2, UGGT1, ULK4, UNC119B, UNK, URB1, URGCP, USP13, USP8, USPL1, UTP20, VEZT, VPS37B, VTA1, WAPL, WARS1, WDR1, WDR11, WDR26, WDR43, WIPF1, WIPF2, XPNPEP3, XPO1, YEATS2, YIPF6, YLPM1, YWHAE, ZBTB1, ZC3H15, ZCCHC2, ZCCHC8, ZCWPW2, ZFR, ZFYVE1, ZMAT3, ZMYM6, ZNF14, ZNF217, ZNF227, ZNF236, ZNF251, ZNF274, ZNF283, ZNF337, ZNF346, ZNF566, ZNF592, ZNF655, ZNF746, ZNF76, ZNF786, ZNF829, ZNHIT6, ZSWIM8, ZW10

Column: 41467_2022_33140_MOESM5_ESM.xlsx-322320_3_data_set_6842449_rh6lh-MIC_PG_m6
Caption: segregation, we identified pathways that are differentially weighted in each microglia subtype using gene module**2**  Supplementary Data 2
Genes (501): AAGAB, ABCC4, ABHD6, ABLIM2, ACAD11, ACE, ADAM19, ADAMTS6, ADAMTSL3, ADISSP, AFG1L, AGPAT5, AHSP, AIF1, AK3, AKR1B10, ALDH2, ALDH7A1, ALG13, ALG8, ANAPC11, ANKLE2, ANKRD28, ANKRD34C, ANO5, AP4E1, APCDD1L, ARAF, ARFGAP3, ARHGAP4, ARHGEF10, ARID4B, ARPC1B, ARSG, ART3, ASH2L, ASMTL, ATAD5, ATG10, ATP2B4, B2M, BANK1, BATF2, BCS1L, BLTP2, BMPR1B, BORCS5, BRD8, C11orf58, C21orf91, C9orf85, CACNG2, CAPN15, CARD11, CCDC12, CCDC88B, CCNT1, CD24, CDH2, CDS2, CEMIP2, CEP104, CEP135, CEP164, CEP57, CEP95, CGNL1, CHKA, CLEC17A, CLOCK, CMTM8, CNOT1, CNOT6L, CNST, CNTN2, COBLL1, COL27A1, COL5A1, COPB1, COPS3, CORO2A, CPAP, CPSF7, CR2, CRACD, CREB1, CREG1, CREM, CRYBG3, CSAD, CSNK1G1, CSTF3, CTNNAL1, CTNNBIP1, CTNNBL1, CWF19L2, CXCR4, CYLD, CYP39A1, CYTIP, DAG1, DAGLA, DAP3, DCAF4, DCLK1, DCTN2, DDB2, DDHD2, DEFB136, DESI1, DEUP1, DGLUCY, DHRS7, DHRSX, DHX29, DHX58, DIPK1A, DIS3L, DIXDC1, DOK3, DOK4, DPM1, DPM2, DPY19L4, DRD2, DSTYK, DTYMK, DUSP23, DYNC2H1, EAF2, ECD, ECE1, EFCAB11, EFCAB6, EFTUD2, EGFL8, EIF2AK2, EIF3E, ELMO2, ELMOD3, EML6, ENAH, EPYC, ERGIC2, ERICH6, ERN1, ESYT2, ETNK1, EXOC5, EXOC7, F10, FAM133B, FARP2, FAT2, FAT3, FBXL4, FBXO16, FCER1G, FCRL5, FCRLA, FGFR1, FIGN, FIP1L1, FSD2, FUBP3, G6PD, GALNT18, GAN, GART, GGCX, GLB1, GLCCI1, GLI3, GLIS3, GMPPA, GOLPH3, GOLPH3L, GPKOW, GPS1, GRAP, GRIN2A, GRIN2B, GYPC, HBEGF, HEG1, HERC6, HERPUD1, HHATL, HIVEP1, HMBOX1, HNRNPM, HPSE2, HR, HRH2, HSD11B1, HSD17B4, HYCC2, IDE, IFT25, IKZF3, IL1RAPL2, IL3RA, IL5RA, IMPACT, IMPG2, INSYN1, INTS8, IPO9, IPPK, IQCB1, IRF4, ISG20, ITGA4, JAKMIP1, JCHAIN, JOSD2, KATNAL1, KCNAB1, KDM4A, KIAA0753, KIF17, KIF1C, KIF24, KIF27, KIFC3, KIN, KIRREL3, KIZ, KLF13, KLHL27, LAMP1, LATS1, LHFPL3, LHFPL4, LKAAEAR1, LONP2, LRFN4, LY96, LYRM7, M6PR, MAFG, MAN1A2, MAP2K3, MAP3K7, MAP4K5, MAT2A, MBNL3, MCM7, MCOLN2, MECP2, MECR, MIB1, MON2, MOSPD1, MOV10, MPG, MRPL21, MSI2, MTA1, MTHFD1, MTOR, MTPAP, MYH14, MYO1D, MYO1H, MYO3A, MZB1, NADK, NAGK, NCAPD2, NDP, NEDD1, NFAM1, NFX1, NGFR, NGLY1, NISCH, NLN, NMT1, NOC2L, NPAT, NR2C2, NR2F6, NSUN4, NSUN6, NUP133, NUP35, OBI1, ODAD2, OPLAH, ORC2, OSBPL10, OTULIN, OXSR1, PARD6A, PARN, PARP11, PBLD, PCGF5, PDIA5, PEX12, PHACTR4, PIGF, PIGH, PIGK, PIGU, PIN4, PIP4K2C, PISD, PKD2, PLCH1, PLEKHA3, PLEKHA5, PLEKHG1, PLEKHG2, PLEKHH2, PLXNA3, PLXNB1, PNPT1, POGZ, POLR2G, POLR3B, POU2AF1, POU2F2, PPM1A, PPM1D, PRMT9, PRR16, PSME3IP1, PSMG1, PSMG4, PSTK, PTCHD4, PTPN23, PTPRE, PTPRJ, PTPRO, PTTG1, QSER1, RAB40C, RAB8B, RAC2, RALGPS1, RASSF4, RASSF8, RBM41, RFTN1, RFX7, RIC8B, RIMKLA, RIOX2, RIPK2, RMC1, RNF138, RNF168, RNF214, RNF8, RPRD1B, RPS18, RPS2, RPS6KA2, RPS7, RRM1, RTN4RL1, RUNX2, RUSF1, SCFD2, SEH1L, SEL1L, SEL1L3, SELENOF, SEMA4B, SENP1, SENP6, SFMBT1, SFXN3, SGMS1, SH2D3C, SH3PXD2B, SH3RF1, SHISA6, SHISA7, SHOC2, SIL1, SIRT2, SLAMF1, SLC15A2, SLC17A5, SLC25A24, SLC29A3, SLC35D1, SLC35E1, SLC35F5, SLC38A1, SLC38A12, SLC39A9, SLC41A2, SLC43A1, SLIT1, SLIT3, SLX4IP, SMARCAD1, SMC5, SMCHD1, SMG7, SNAP47, SNRPE, SNX1, SNX4, SOCS7, SP140, SPATA1, SPTLC1, ST18, ST6GALNAC5, STAG3, STAP1, STAT6, SYNGR1, SYNJ2, SYNRG, TAPBP, TARBP1, TASP1, TBC1D13, TBC1D2B, TBC1D8B, TBPL1, TCEANC2, TCF7L1, TDG, TENM3, TENM4, TENT4B, TES, THOC3, TK2, TLE5, TM9SF4, TMED2, TMEM143, TMEM163, TNRC6C, TOP3B, TOX4, TRAM2, TRAPPC12, TRIM24, TRIM25, TRIM7, TRMT6, TSHR, TSTD3P, TTC28, TTC9, TUBGCP2, TXLNG, TXNL1, TYMP, UBE2B, UBE2D4, UBE2G1, UPF1, USP2, USP36, USP37, USP38, USP44, VAC14, VDR, VIP, VMP1, VPS26A, VPS26C, VPS37A, VSIG2, WDR72, WEE1, WFDC1, XK, XKR6, YBX1, ZBED8, ZBTB20, ZFHX4, ZFP30, ZNF124, ZNF143, ZNF354B, ZNF37A, ZNF41, ZNF416, ZNF451, ZNF496, ZNF512, ZNF568, ZNF605, ZNF608, ZNF710, ZNF777, ZNHIT1

Column: 41467_2022_33140_MOESM5_ESM.xlsx-322320_3_data_set_6842449_rh6lh-MIC_PG_m7
Caption: segregation, we identified pathways that are differentially weighted in each microglia subtype using gene module**2**  Supplementary Data 2
Genes (485): A3GALT2, ABCA13, ABHD12B, ABHD2, ABHD5, ABLIM1, ABTB1, ABTB3, ACACB, ACOT11, ACP3, ACSL5, ACTN1, ADAM8, ADCY4, ADD3, ADGRA2, ADGRA3, ADGRE3, ADGRF1, ADGRG3, ADORA2B, ADPGK, ADPRS, ADSS2, AFF2, AGTPBP1, AIM2, AKAP9, ALAS1, ALDH3B1, ALOX5, ALPL, AMN1, AMPD3, ANKRD13A, ANKRD18B, ANKRD22, ANKRD33B, ANKRD6, ANO10, ANTXR2, ANXA1, ANXA3, AOAH, APAF1, ARFGEF1, ARHGAP31, ARHGDIB, ARHGEF1, ARL6IP6, ARSB, ASPH, ATF1, ATP11B, ATP23, ATP2A3, ATP8A1, ATP8B4, ATP9A, ATXN1, B4GALT5, BAZ1A, BAZ2B, BBS7, BCL2A1, BCL6, BCORL1, BEND7, BFSP2, BMX, BPI, BRAF, BRI3BP, BST1, C12orf42, C1RL, CA4, CACNA1C, CACNA1F, CAMP, CAPRIN2, CAT, CBFB, CCDC125, CCDC88C, CCM2L, CCNJL, CD200R1, CD22, CD300A, CD300LB, CD300LF, CD38, CD46, CDCA7, CDK14, CDK6, CDKAL1, CEACAM8, CEP20, CEP63, CEP85, CHRNA9, CHST2, CLASP1, CLEC12A, CLEC4A, CLEC4D, CLINT1, CMTM6, CMYA5, CNGB1, CNOT11, CPD, CPEB2, CPM, CPNE3, CREB5, CRISP2, CRISP3, CRISPLD2, CRLF3, CSF3R, CSGALNACT1, CTDSPL, CYB5R4, CYBB, CYFIP2, DACH1, DAP, DBNL, DCAF7, DCBLD2, DCST1, DENND4A, DESI2, DGKD, DHDDS, DHRS3, DMXL2, DNAH17, DNAJC24, DOCK5, DPP4, DYM, DYSF, ECHDC1, EDEM3, EEIG2, EEPD1, EFCAB5, EHD1, EIF4E3, EMB, ENTPD7, ERG, ERLIN1, ETV6, EXOC6, FAM107B, FANCA, FAR2, FASLG, FBXO45, FCAR, FEZ2, FGD3, FGR, FLI1, FLNA, FLOT1, FOCAD, FREM2, FRK, FRY, GALNT16, GALNT3, GCA, GFI1, GFOD1, GLIPR2, GLT1D1, GMIP, GMPS, GNG2, GOLIM4, GORASP2, GPD2, GRAMD1B, GREB1, GRK6, GYG1, HBB, HCK, HDAC1, HELB, HIP1, HK3, HNRNPLL, HS3ST3A1, HTR4, IGF1R, IGSF6, IL10RB, IL18RAP, IL1R1, IL2, IMMP1L, INAVA, INHBA, IPMK, IQGAP1, IQSEC3, IRAK3, IRS2, ITGA1, ITGAM, ITGB2, JAK3, JARID2, KCNG4, KCNK12, KCNQ5, KDM1B, KIAA1958, KIF13B, KIF2A, KLF5, KLF7, KLHL2, KLK5, LAIR1, LARP1B, LATS2, LAYN, LBR, LCT, LIMK2, LMO2, LMTK2, LPCAT2, LRP8, LRRC75A, LRRFIP1, LTA4H, LTF, LYST, MACROH2A1, MAP3K1, MAPK14, MAPKAPK3, MARVELD2, MCEMP1, MCM6, MCTP2, MCU, MEGF6, MEGF9, METTL9, MGAM, MGAM2, MGAT4A, MICU1, MIER1, MINDY4, MLLT3, MLX, MMP27, MMP8, MMP9, MMRN2, MOGAT1, MPO, MPP7, MPZL1, MR1, MRTFA, MS4A3, MSRA, MTDH, MTF1, MTMR3, MTMR8, MXD1, MXI1, MYB, MYH9, NCF1, NCF2, NCF4, NCOA1, NCR1, NEDD4, NET1, NFATC4, NHLRC2, NIN, NKAIN1, NLRP12, NOSTRIN, NRG2, NUCB2, NUP54, OXCT1, PADI4, PAG1, PAK3, PARVG, PAXBP1, PAXIP1, PDE1C, PDE7A, PDLIM5, PDZD8, PEAK3, PGD, PGLYRP1, PHACTR2, PHKB, PHYKPL, PIP5K1B, PKM, PKN2, PLAC8, PLAUR, PLBD1, PLCB1, PLD1, PLSCR1, PNPLA2, POLD3, PPP1R12A, PPP2R5A, PPP4R1, PRAM1, PRELID2, PROK2, PROM1, PSTPIP1, PSTPIP2, PTBP3, PTDSS1, PTGDR, PTGER2, PTGES, PTPN22, PTPN7, PXN, PYGL, QPCT, RAB18, RAB27A, RAB37, RAB3D, RAB44, RAD54L, RALGAPA2, RAP1A, RASGRP2, RASSF2, RETN, RETREG1, RFC1, RFWD3, RGS14, RGSL1, RIF1, RIN3, RIT2, RNF149, RNF217, RNF24, RPH3AL, RPIA, RTN3, S100A12, S100A8, S100A9, SAMD8, SCIN, SEC63, SELL, SEMA4A, SEMA6D, SERPINA11, SERPINB1, SFXN1, SFXN5, SHQ1, SHROOM4, SIK3, SIRPB2, SLC12A6, SLC16A13, SLC22A15, SLC22A4, SLC44A2, SLCO3A1, SLCO4C1, SLMAP, SMG6, SNTB2, SNX31, SORT1, SOS2, SPNS2, SPNS3, SPTLC2, SRGN, SRPK1, SRPK2, ST6GALNAC2, ST7L, STAC, STAM, STIM1, STK17B, STK26, STK38, STOM, STOX2, STXBP5, SUCO, SVIL, SYNE1, SYTL3, TAF3, TANK, TAOK3, TBC1D10C, TBX18, TCF24, TCN1, TCP11L2, TESK2, TET2, TEX2, TKT, TMC8, TMEM120A, TMEM131L, TMEM154, TMEM231, TMEM33, TMEM40, TMEM45B, TMEM59, TMEM63A, TMTC4, TNKS, TOM1L1, TOPBP1, TPM4, TREM1, TRIM14, TRPM6, TSPAN2, TTC39C, TTC7A, UBAC2, UBE2E3, UBTD1, UGCG, VCL, VOPP1, VPS50, VSTM1, WDSUB1, WIPI1, WLS, WRN, YTHDF3, ZCWPW1, ZDHHC18, ZEB1, ZFAND3, ZFC3H1, ZMPSTE24, ZNF438, ZNF516, ZNF700, ZNF804A, ZNRF1, ZYG11B

Column: 41467_2022_33140_MOESM5_ESM.xlsx-322320_3_data_set_6842449_rh6lh-MIC_PG_m8
Caption: segregation, we identified pathways that are differentially weighted in each microglia subtype using gene module**2**  Supplementary Data 2
Genes (371): AADAT, ABCA2, ABCB9, ACD, ACTL6B, ADAM22, ADARB2, ADGRB3, ADGRF4, ADGRL3, AGBL4, AGMO, AHI1, AKAP6, ALCAM, AMOTL2, ANK3, ANO3, APLP1, APOH, ARAP2, ARPP21, ATP1A4, AXIN1, AZI2, BEND6, BRINP1, BRINP3, BTD, CA10, CA14, CA2, CA8, CACNA2D1, CACNA2D2, CACNA2D3, CADM2, CADPS, CADPS2, CALB1, CARMIL1, CARNS1, CBLN1, CBLN3, CBLN4, CCDC120, CCSER1, CDC42BPA, CDH19, CDH8, CDK17, CEP126, CERS3, CHRNA6, CHST9, CHSY3, CLDND1, CLVS1, CNTN1, CNTN4, CNTN6, CNTNAP2, COCH, COMMD8, CRABP1, CRYAB, CSDC2, CSMD1, CSMD3, CSRNP3, CTNNA2, CTNNA3, CTNND2, DGKB, DHCR24, DLG2, DLX6, DMD, DNAJB9, DNM3, DOCK3, DOCK9, DPP10, DPYSL5, DSCAM, EDIL3, EDNRB, EEIG1, EFNA5, EGR4, EPHA5, EPHB4, EPHX4, EPN2, ERBB4, ERC2, ERMN, ETV1, EVA1C, FABP5, FAM124A, FAM13C, FAM171A1, FGF13, FGF14, FGFR2, FMN2, FOLH1, FRMD5, FSIP2, GAB1, GABRA2, GABRB1, GABRB2, GABRB3, GAD2, GALNT13, GALNT17, GALNTL6, GJC1, GNAI1, GNAL, GPC5, GPM6B, GPRC5B, GPRIN1, GRIA2, GRID2, GRIK2, GRIK4, GRM1, GRM5, GRM7, GSTA4, H1-2, HAS1, HCN1, HECTD2, HECW2, HEPACAM, HEY2, HHIP, HIKESHI, HPCA, HS3ST2, HS6ST3, ICAM5, IFTAP, IGLON5, IGSF11, IL1RAP, IL1RAPL1, ILDR2, INPP5J, IQCJ-SCHIP1, ITPKA, ITPRID2, JAM3, JCAD, KAZN, KCNB2, KCND2, KCNH5, KCNIP2, KCNIP3, KCNIP4, KCNJ3, KCTD8, KHDRBS2, KIF1B, KIT, KLHL32, KPNA7, LAMP5, LARGE1, LDB2, LHX1, LHX6, LITAF, LPAR1, LRCH2, LRFN5, LRP12, LRP1B, LRRC1, LRRC42, LRRC4B, LRRC7, LRRIQ1, LRRTM3, LRRTM4, LSAMP, LUZP2, LYSMD3, LZTS1, MAG, MAGI1, MAGI2, MAP7, MAPK4, MAPT, MAST1, MBP, MCC, MDGA2, MEGF10, MMP24, MOBP, MOG, MPDZ, MPPED2, MSANTD3-TMEFF1, MTUS2, MYO15B, MYO16, MYO6, NALCN, NALF1, NAV3, NBEA, NCAM2, NCKAP1, NECAB1, NEGR1, NEO1, NFASC, NKAIN2, NKX6-2, NLGN1, NOL4, NPAS3, NPY, NRG3, NRXN1, NRXN3, NTM, NTRK2, NWD2, ODAD4, OPCML, OSBPL6, PCDH17, PCDH19, PCDH7, PCDH9, PCIF1, PCNA, PCP2, PDE10A, PENK, PEX5L, PHACTR1, PKNOX2, PLEKHB1, PLEKHH1, PLIN3, PLLP, PLP1, POLE3, POU6F2, PPFIA2, PPM1E, PPM1L, PPP1R14A, PPP1R1B, PPP1R9A, PPP2R2B, PRICKLE1, PRKAR2B, PRXL2B, PTK2, PTP4A2, PTPN14, PTPN5, PTPRD, PTPRR, PTPRS, QDPR, RAPGEF5, RASGEF1A, RBFOX1, RFTN2, RGS7, RGS9, RIMS1, RIMS2, RLBP1, RNF144A, RNF220, ROBO1, ROBO2, RORA, RORB, RTN2, RYR2, SAC3D1, SAXO2, SBK1, SCD5, SCN3A, SCN8A, SDK1, SECISBP2L, SEMA3E, SGCZ, SGIP1, SHC3, SLAIN1, SLC12A2, SLC1A2, SLC24A2, SLC35D3, SLC35F1, SLC35F4, SLC38A11, SLC44A1, SLC44A5, SLC4A4, SLC6A15, SLC8A3, SLCO1A2, SNCAIP, SORBS2, SPACDR, SPARC, SPOCK3, SRGAP1, SRI, SSPN, ST8SIA3, STXBP5L, SUFU, SV2C, SYNPR, SYT14, TACR3, TAFA1, TEKT1, TENM2, TF, THSD7A, THSD7B, TIMM50, TMEFF2, TMEM132D, TMEM141, TMEM144, TMEM17, TMEM178B, TMEM98, TMTC2, TSPAN5, TSTD1, TTLL7, TTYH1, TTYH2, TUSC3, UBE2G2, UGT8, UNC5C, UNC79, VXN, WDR17, XKR4, ZBTB16, ZFPM2, ZNF219, ZNF532, ZNF704, ZNF804B, ZNRF3
